Gene lists read by software from the paper's tables and supplementary files (Rummagene). Names were converted to human gene symbols, whatever the organism studied; row order is not kept.

Genes (42): ANO2, BRIP1, DAB2, DDX60, DHX58, EID1, FGF2, FN1, GATA3, H2AC11, H2AC6, H2AZ2, H2BC21, HERC5, HERC6, ID2, IFI44, IFIH1, IFIT1, IFIT2, IFIT3, INSL4, ISG15, LSM5, MRPS14, OASL, PCSK1, PLAAT4, PRG4, RASGRP3, RBM4, RIGI, SAMD9, SCNN1A, SELENOP, SNAI2, SORBS2, SRI, TARP, TNFSF10, USH1C, ZC3HAV1
Column: 1471-2164-13-121.nxml--Gene_Symbol
Caption: response were significantly downregulated by all of the Tax proteins. As shown in Table **2**  Genes downregulated in the total RNA fraction in the presence of wild-type and mutant Tax proteinsEID1GATA3ID2LSM5MRPS14RBM4SNAI2DDX58DHX58IFI44IFIH1IFIT1IFIT2IFIT3ISG15OASLTARPTRGC2ZC3HAV1INSL4PCSK1RASGRP3H2AFVHIST1H2ACHIST1H2AGHIST2H2BEFGF2PRG4RARRES3TNFSF10USH1CANO2SCNN1ASRIHERC5HERC6BRIP1C6orf155DAB2DDX60FN1KIAA0999SAMD9SEPP1SORBS2

Paper: PMC3441221
